Paper: PMC5065782
Gene lists read by software from the paper's tables and supplementary files (Rummagene). Names were converted to human gene symbols, whatever the organism studied; row order is not kept.

Column: v1.xml-Table_1-Gene
Genes (8): CRELD1 DNAH11 DNAH5 FOXI2 LEFTY2 NODAL RPGR SESN1
